Paper: PMC6602790 (part 4 of 8)
Gene lists read by software from the paper's tables and supplementary files (Rummagene). Names were converted to human gene symbols, whatever the organism studied; row order is not kept.

Column: pone.0218858.s018.xlsx-CD123vsmTEC-Unnamed_2
Genes (2372): WDR13 SNX22 RGMB MAPKAPK3 KLF6 SLC9A8 SLC24A3 LPAR5 NIPAL1 CD40 PLIN5 SLC1A5 OLFM1 ITGB7 GAS2 UQCR11 TAF2 SLC12A3 CALML3 MAP4K5 DYNLT1 TIMMDC1 EYA1 KAZN TTC22 GPR55 RBP1 RAB11FIP5 HHEX TMX3 VAT1L TNFSF4 PLEKHB1 REM2 PLCB2 GFOD1 RHOBTB3 SEMA6A TRIM29 MRFAP1 KRT15 TLR3 ANKRD49 CCL3 CD226 TANC2 H4C8 CPXM2 MYZAP FOXO1 COL17A1 MARVELD2 YIF1B AP1M1 IGLL1 HEXB SULF2 KIAA1143 RIMS2 CEACAM3 NR6A1 FES EMC10 SLC37A3 APBB1IP TRIM9 ATP13A1 ZNF285 ISYNA1 PRTFDC1 GLIPR1 FAM120B SS18L1 TMEM245 TRIM24 SMIM3 ENO2 COPRS MARCHF9 ACTN2 GZMM LILRB3 MYL5 VSIR LST1 TMEM98 NPFFR2 GKAP1 HSPB1 ARRB2 PLCG2 MYADM TREM2 LGALS2 STAC SEC14L2 MFN2 LILRA4 FHDC1 TGIF1 PLAGL1 MAPK6 TEX14 STARD8 SRGN SPHK2 DAPL1 PPT1 CRIP2 RHBDF2 TJP3 ZDHHC20 SNCG OASL FCRL5 SPA17 FBXO32 SNAI2 FCHSD2 RUMY2 CLIC1 SELPLG LGMN C2CD3 ROBO1 RAB26 PSTPIP1 SLC17A9 CKM CMKLR1 ELF4 KLRG1 PTPRO CNTRL FAM13C AAK1 IKBKB KALRN KCNIP3 CCR2 SIGLEC6 AGAP3 KCNMB4 ZNF660 CDC42EP4 H1-5 GINS4 METRN PPP1R37 GALR2 ULK2 EFNB2 CD7 ACE FAM174B KCNK6 SFT2D1 PARD3B MEIS2 LRRC36 TANGO6 RBFOX2 GNAL CDH13 DOK1 ARHGAP4 LMF1 C5orf24 ACP3 TMEM181 CFD MYO1C NUDT3 GIPC3 SRD5A1 PTPN14 GRK2 PARP15 ANKRD65 TECPR2 SASH3 ARID5B RBMXL1 CPA5 LYPLA1 PNMA8A CXCR2 TRIM55 ADGRG1 MXD3 DBNDD2 NBEAL1 IRF5 POLR3H PLXND1 GNA14 KLF5 FPR1 FCRL6 SIGLEC7 RASSF5 SYNJ2BP PPP1R13B SERPINF1 NLRP3 EYA2 GNAI1 NCOA2 RAP1GAP2 SBK1 NEO1 HCLS1 RTN4R KCNH2 RAB15 CD14 NIN FBXL13 CELSR2 PALM GPR160 MAP1LC3A MCOLN2 PIF1 MILR1 GTSF1 ICAM3 IL18BP MYOG LRRC32 ANKRD55 FLT3 CCL24 PATJ MMP12 NRTN MS4A1 DDHD2 ARHGAP22 RHOG TTLL7 RACGAP1 CYP26B1 ERCC6 NFIX SLC44A2 MUC6 DENND5B RBFA CXCL14 ENPP6 GPR141 KIF3C GLT1D1 CLDN7 MRC2 KRTCAP3 TLR10 SPEF2 TMEM109 DGKD RP2 EPHB3 TBXAS1 CLEC2D ADGRE2 DPYSL3 NCR2 PCBP4 TACC1 PLEKHO1 DENND2B ZNF70 PCLO ARHGAP25 CPE NEDD4L HUNK GUSB CDCA2 SH2D3C LCP2 ADCK2 MUC3A IRF8 CTSB DEPDC1B PDGFB RABEP1 PECAM1 FDXR NNAT UQCC1 APOBR MOB4 IGFBP2 PDE5A ZNF426 AIP TCTA PIAS2 FCRL2 TLE2 PDIA6 HVCN1 TNIP3 DLG1 SLC30A6 ACTR8 ATP9A GPR18 MYL2 WDR37 COG1 CSRP2 TMX1 NCR3 SLFN11 ARHGAP11A PSD3 MAN1A1 WDR64 DRC3 LDLRAD4 CENPF NDN METRNL KRT19 FTL HLA-DOB AQP9 ENG VMAC SCN1B PDE3B ESPL1 TNFRSF1B KCNK12 THEMIS2 MDFIC RPS6KA4 PUS1 H2AX EME1 NCAPH TFEC TMEM71 SNX20 NCS1 NYAP2 NEIL3 PARVG ZNF619 HMGB3 CDS1 DPF3 NDST3 RGS19 TRIP6 WWOX LY9 S100A16 ARMC7 RNF13 PPME1 CRTAP ZNF703 APOE HAVCR2 OSMR WNK2 CACNB2 FAM219B GADD45A PLEK NR1D2 LIMCH1 RELT RHOB NINJ1 TASOR2 NME5 SLC37A2 KIF1A TTC8 ST3GAL2 TAOK3 TAP1 HLA-DMA PRKAR2B ZNF730 STK11IP ARHGAP30 TREML1 TP63 TMPRSS6 TPM1 LANCL1 ERC2 ANTXR2 DCAF16 IKZF1 PLEKHG5 DENND1C CBFA2T2 BAALC CDKN2D KLRF2 MFSD1 TSPYL1 LIPA CD101 DYNLT3 BCAR1 GLB1 IL16 LMO3 FCGR3B TAGAP IRF7 GPR68 AFDN PAX1 AGO2 STAP1 NUP62CL LRRN1 IER3 FCGR3A ZNF57 ARL15 TNNI1 WDR59 AJUBA FGGY C3AR1 TCEA2 MS4A14 CCDC50 TC2N LAX1 PIK3R5 MTBP NAGS PCTP ZNF142 DNM3 PRKAB2 PSORS1C2 PDCD1 LAT2 FEZF2 SH3PXD2A CAV2 CD200R1 PIM2 FCRL3 ARHGAP33 PEA15 PRR13 RBPMS RPRM NGRN F13A1 JAK3 AOAH SEL1L3 VMO1 CFAP263 LIPC TRIOBP CRYAB PPP1R1B TGFBR2 POU4F1 FAM177B TOX3 BCAS4 SCML4 AMZ1 BIK HRK PPP1R12B NR4A3 RNASE1 ST3GAL1 CX3CL1 NLRP7 CBLC SYNE2 PLA2G7 TNFRSF4 MARCHF6 SYNPO2 PRSS16 KRT5 CD52 CEMIP MYO9A MYO7A ARHGAP15 RPS23 MNMIP1 PITRM1 SOX4 NBPF1 C1QB SCN3A CHAC1 CHST12 CASS4 IGSF3 PTPRE P2RY8 CD247 NFIA KRT14 AMOTL1 PIK3R6 FAM168B VRK2 ROR2 UBE2QL1 ADGRG5 RASSF6 IDO2 PCMTD2 JAML TNFRSF13B S1PR4 KRT17 MCF2L TIMELESS NPNT TMIGD2 CACHD1 NELL1 CD19 ANO10 MORN1 DUSP15 HLA-DQB1 LRRC37B NETO2 CLDN23 PIEZO1 UBE2C TMEM156 TGFBI PSMD9 EBF1 CLEC2B PKP3 SYNE3 MAGI2 XAF1 NAPEPLD RAMP1 OSCAR BARD1 LPL KLHL41 OSBPL7 DCLK1 FABP6 NIBAN3 PVR TNFSF11 NDUFV3 FUOM PLTP PPP2R5A CLSTN3 TMEM63B CD1E DDX47 SPIB P2RY14 XYLT1 CIMAP3 MATN2 IL1R1 IL2RG NXN GZMA GNB4 ITGAX HCK SNTB1 STRIP2 HLA-DMB CCL18 VNN2 C10orf105 MYBL2 SELENOW NIPSNAP3B ZFTA CTSW TMC6 GALNT6 CCNA2 HSPB3 ANKRD6 SECTM1 COL13A1 CCR1 CTTN SLC35H1 THY1 KLHL27 S100B TBC1D30 PEX5L MYO18A SIRPB2 TNFSF12 SNAP47 ZFYVE21 ARHGDIB MEI1 GNL3L RNF187 IL24 TOM1L1 CLEC4A RNASE2 ERICH3 BAIAP2L1 RGL1 SLFN12L RILPL2 PGF CDH2 ROPN1L ABCA3 CYP46A1 FCGR2B TMEM63A CYP2E1 FOXG1 IGF2 MCM5 NCF2 SLC27A1 SLC38A8 C1S ICAM2 ZBED2 DLGAP5 ELOVL6 CYBA PLCD1 PAK4 LCA5 LPAR6 PLA1A FHL2 FSTL4 MROH1 MPEG1 SLC25A22 RHPN2 NUDT15 KDM5B PACSIN3 CDH4 RGS1 ARL6IP5 MAN2A1 FZD2 CLIC3 PTOV1 CDC25C CPT1A TTN PTER PRMT2IP OCLN CAMK2B DLL1 CXCL12 TPX2 C16orf46 TUFT1 CLEC2L NPC2 KCTD19 REEP2 C12orf75 CALD1 PRKCD FAM114A1 SLC11A1 PPP1R26 ST3GAL4 DOCK5 PTPRT ST6GALNAC4 HLA-DPB1 GHRL ZC2HC1A PAG1 EFCAB10 OSBPL1A ASB9 PSTPIP2 MBOAT4 TRABD TBC1D10C DUSP7 PEG10 PPP4R2 FBXL16 TNNC1 F12 ESPNL SEMA3A SOWAHA ALOX15B TIGIT SNX33 IL18 GSE1 FERMT3 EDEM1 GNG4 CLDN4 GCSAML CXCR4 NCOA3 SIAH1 ZNF518B FOXD4L6 STX1A AP5Z1 NID1 NBPF20 ENDOV ADM2 PPM1J SGTA CD84 PTBP2 MYBPH SERINC2 MB SEMA4D GPC4 RUFY4 RAC2 PARD3 GIMAP8 FGL2 MRTFB ANG UBASH3B CNN2 S100A6 DGKE CHRNB4 ZNF182 CRACR2A CCDC74A ANTXR1 CCDC106 PKP1 HDGFL3 SOD3 CX3CR1 RAB33A NEMP2 A2M CD300LF AURKB FYB1 IFITM2 CD93 ADAM8 TP53AIP1 FCGR2A SERPINB5 ZNF610 COL6A1 ZNRF2 ADPRH NFAM1 AFAP1 CHRND HES6 FOS GPR82 CD2 PPP1R27 GYPE MGAT4A ARHGEF1 CREB3L2 GPR34 AIRE GSDME PON3 TNNT3 FUBP3 ARHGAP42 DACT2 DYNC1LI2 MAF TTK P4HB SLC43A2 SIRPB1 ELOVL1 TRIM22 BLZF1 PLPP3 EVA1A CGNL1 CMTM4 GRIN2D MIB1 ASTN2 RPF2 KIRREL3 ALG1L2 SUSD1 ZNF358 GPD1 LARP6 KLF12 TOX2 SMG6 CDH3 AK8 HSBP1 ALG8 KRT18 EIF4EBP1 TYSND1 GTF2E1 MYBPC1 TNF PKIA ASCL1 ATP6V0A1 SLC43A1 RAB12 C1orf162 GTF3C4 INSM1 TIPE2 VPS13C CENPA FERMT2 PCSK6 DPPA4 TICRR MBP SLC38A5 ERP27 PTPN22 ICA1 EMID1 ZNF846 CFC1 FNBP1L LAMB1 C1orf198 C5orf34 CTNND2 TMEM45A CCAR2 RAB3IP RCHY1 DGKG SPINK5 USP45 MFAP4 PER1 ERMAP EVI2A RPS6KA6 PLVAP BID MSH5 TMIGD3 FCHO1 ADAMTSL4 PRCP MEFV ULK4 CASP8 ITPRIPL1 SLC20A1 NRROS BMP7 CARD11 LRRC4 GDI1 CD80 CRABP1 TSR1 ATP8B4 MAP7D2 PTGDS STK33 STAB1 SOAT1 CLDN3 CYRIA FCAR IQGAP2 FFAR3 PROC PPP1R16A PRUNE2 RCN1 MMP25 GSTM5 TREM1 ANKRD24 SEMA4A TNFSF9 TGFB2 MAP1B ALDH4A1 PRSS27 LRRK2 IFNAR2 ILF3 CXCL16 CCL17 RAB36 KCTD14 TUBB4A ELAPOR1 C11orf96 GABRA5 CHST13 ITGB8 SOBP BMERB1 IGSF1 MYD88 SLAMF7 IFT22 E2F2 ZNF423 SMC6 TP53I3 ACTC1 CMBL XCR1 KIF1B MYL11 FBXW8 IRF4 OAS2 RCSD1 CORO1A IQCN MSANTD3 GPR31 ASPHD2 ABI3 LAMA5 KREMEN2 TUBB2A TNFRSF10C GAL3ST4 MAN2B1 GALM FBXO17 SERPING1 RNASET2 TREML2 ZNF77 DPY19L3 BORA SLC20A2 YES1 IL12RB1 MSR1 KIAA1549L G0S2 PAFAH2 TAGLN3 TMSB15A CDKN1C SEMA5A EVI2B GNGT2 CETP FAM107A EEF1A2 RPAP3 NKG7 CALN1 VSTM2L CD163 IGFBP5 ATXN7L3B ADAM23 TMEM198 CCDC120 CD300A SEMA3B ESAM CDC42EP5 SLC46A3 CDK16 NCKAP1 LPAR3 ALKBH8 ABI2 PLAAT1 CELA3A GLI3 ADAP2 CYB561A3 TTC24 NIPSNAP1 HDAC4 ZNF638 SCAMP2 PLXDC1 LIFR CCDC88B PLBD1 DUSP26 RGS18 COXFA4L3 SLC7A7 IL10RA DTL RBM24 CSF3R THNSL2 RNF185 P2RY6 DTX2 MEX3A SLC27A3 AIM2 CCL19 PASK SH3BGRL2 PRDX2 ZNF74 LAMP5 ZNF14 RTL8C HLA-DPA1 RAPGEF1 KBTBD11 MTDH MLF1 MICA SMYD1 KRT8 OSTF1 CD48 SOWAHD MYO6 LRCH3 IFNLR1 CCNJL ZNF507 GXYLT2 ZNF575 MACROH2A2 PLEKHA5 ZBTB5 CSDC2 PPP1R17 CD180 PPP1R16B TXNDC5 CNPY3 TLCD4 INPP1 CCL3L1 USP40 RASGRP2 ATP2A1 PLEKHA6 LOXL2 RUFY2 C8orf58 MEGF6 GINS1 CEACAM21 POLQ CISD1 SCT RRBP1 TRIM16 MOXD1 PHEX DYNC1H1 IRF6 KIAA0040 SLC16A5 ICA1L CD86 ZNF704 MAP3K8 CLIC4 MPZL2 SH2B3 CEP41 NRXN1 PRRC2B CD300C HOOK1 MYL4 MED14 LURAP1L WIPF1 KLHL23 ZDHHC1 TMEM273 MTUS1 APOBEC2 TSSK6 EFEMP1 HK3 RASGRP4 FGD3 CRYM C11orf21 FBLN5 HMGCS1 BRIP1 HOXA9 NUSAP1 CCL4 GM2A PAPSS1 CHAMP1 ZNF624 SLC46A1 ITPKB CKB STARD10 IFT57 PLK4 ITM2C ALDH1B1 SIX1 CHGA LTBP2 ITGB2 KMO TMPPE TMEM106A UBAC2 NCK2 PTK2 POLD1 RNF149 ENPP2 GNG11 C19orf38 KCNA5 PCSK1N CEPT1 P2RY13 CNDP2 RIC3 SPNS3 PLAUR EYA4 NAT1 ADPGK PLEKHG4 CCDC88A NAB1 MYL9 LGALS3BP PIERCE2 AMMECR1 LRFN1 LAPTM5 SLC7A6 CCL22 GLB1L GBGT1 FRMD1 MTARC2 FNDC3B KHDRBS3 KIF19 LYN RNF182 TTC7A TLNRD1 SIGLEC14 TMEM204 SLC35D4 GPR137B CHDH PPM1F MCTP1 TSR2 SYNGR2 SMTNL1 SIX2 RNF2 TOP6BL RASEF ABCA6 FAM124A L3MBTL3 CLTCL1 ERLN SHISA2 TSC22D1 METTL14 ISG20 ICOSLG IRX2 CALHM6 AKT1S1 SHF AP4M1 HSPB8 JAG2 TRPM8 PGBD2 FOXO3 KCNK3 TCHP DMTN SLC12A9 DRC11 PGAP6 ADGRE5 CYP27A1 DRD4 MOV10 STARD13 INF2 HOXB2 SMARCA1 TASL CBY1 PLA2G2D ZNF385C SLC7A5 HLA-B PRAM1 SERPINA1 SP110 TBC1D9 LILRA2 IFI44L NRIP3 GNA15 CPD TNFRSF12A TAFA5 GPM6A LAIR1 DCLK3 CLEC18A RAI14 NOL12 ARSG MOB1A BPHL ATP2A3 PLAU TYROBP RAB11FIP2 RAP1GDS1 PNOC CETN2 GIMAP2 RUBCNL DPP7 RET COQ9 ABHD15 SLC16A13 RUBCN ZNF114 VAV3 RGCC DOCK11 HPCAL1 LY86 MYO1G VPS35L RNASE6 SMAD1 IRAG2 DEFA4 IL4I1 MFAP1 PISD RIMKLB GPSM3 MS4A8 PRDM15 CYBC1 UNC5A MAP6 UBXN7 FCRL1 YWHAE KLHL40 TSPAN13 SPOCK2 MPDZ MID1 P2RY10 NR5A1 ILKAP OTULINL DERL3 TEX9 ABCA5 UCP2 TNFSF13B PTAFR KIF3B BRCA2 NEBL GSTM1 TNNT2 STK39 PRDM1 KYNU LYL1 LTBP1 GZMB SPX CLEC10A IGSF6 STK4 DHRS9 ADAM28 NOXA1 TNRC6C CLEC9A LAG3 KCNIP2 ANPEP CHGB SPARC ERN1 IL32 CYBB USP24 TUSC3 C14orf132 GAPT ZNF366 CD209 TSEN34 PROX1 SFN ZDHHC6 PHF10 LMNB1 KCNE3 PRXL2A EXD2 DUSP1 RIPK3 RSPH1 IFIT2 TENM3 HLA-DRB5 ZNF804A FOXD4L3 CYSLTR1 MSI2 PAFAH1B1 SKAP2 TGFB3 CSTB TNFAIP8 SLC4A4 CEP192 CCL8 BAIAP3 ALDH3A2 CORO1C PEMT MYL1 SSX2IP SMARCA4 ADAT2 PPM1E SSPN LCP1 RPGRIP1L SKAP1 ZMYND11 PI3 TMC4 EMP3 NCF4 CLEC1A UGT2B17 KMT2C FLI1 RECK TEAD2 ILRUN CCDC141 GPC3 MTSS1 TROAP ARHGAP29 ENTPD1 ZFP36 MAST4 APLP1 ZBED6 POU2F2 MAPK10 FOXN1 GP5 GOLGA6L9 AMIGO1 UNC79 PINK1 CLEC4C SMPX RGS2 RIPOR1 STEAP4 ARHGAP18 PCOLCE BCL2L14 S100A4 NFKBID ID4 SYN1 C1orf54 SDS MIF4GD MALRD1 PCP4 NUCB2 DMWD DTNA ANKRD33B PTCRA GPR176 AIF1 SLC29A3 TAPBPL LILRB4 PSIP1 NAP1L3 NRGN ALOX5AP SUSD2 FANCB ADGRV1 PTK7 GPSM1 CCRL2 WDR45B CRLF3 RND2 SIGLEC9 ZBTB16 MESP1 SCARF1 CLIP2 FAM222B ASPM TCEAL4 NEB DLGAP1 CLU ACP5 FAM229B KIF3A JCHAIN SLC5A6 UMODL1 NPW UNC5B ARHGEF12 DBF4B KIF24 CMTM6 SLA ABCG1 UCHL1 MANEAL CERCAM LILRB1 NLRC3 KIF15 FZR1 TMCC2 COX7A1 ALOX12 CR1 CD207 CDH7 GNG8 PLSCR1 BMP6 S100A12 PDZD7 IGF2BP3 MMP9 ILDR2 MANSC1 KRT81 RNF150 TNFAIP6 ID2 LMO7 LILRA1 CAPN5 MME B3GALT5 SYN2 TBC1D1 ZNF286A FXYD6 MAP2K6 FBLIM1 TCEAL9 RASGEF1A SERPINB7 C9orf40 TYRO3 F3 PLD4 SKI SLC7A11 CXorf38 RAG2 MS4A7 CHMP4C BLK GLIPR2 SLC3A2 C1QA NTHL1 LTF SCARA5 CDK14 CCDC34 CD83 CADPS LMCD1 DUSP8 FRMD3 PAX9 MEGF10 IFI27 RAB11FIP3 B9D1 INA GFRA1 MAP4K1 CTSV CD24 DGAT2 CCR4 ARG1 PPP1R18 TUBB2B NFATC1 ENC1 FCGR1A EPCAM SHB GFRA2 BDNF CD22 TESC EYA3 MDN1 CCDC69 YJU2B FMNL1 LY96 CDK20 SUSD3 MTCH1 ZNF594 GTF2IRD1 BUB1 TLR7 ATP13A2 NAGA ATP1A3 SGPP1 NGLY1 COL24A1 CD300E ARID3A ADORA2A NAGPA PHLDA3 HRH2 APOC1 CLDN9 PKP2 TPBG PICK1 JAM3 MMRN1 C17orf107 CSF1R CCL25 TSPYL4 NTNG1 NFIC APOL3 IL12B CCL4L2 STMN2 ACY3 CD200 FNDC5 ZNF304 FCN1 SLC25A4 OLFM2 DNAAF3 BHLHA15 CMTM3 ARHGAP36 IL27 CTLA4 ARHGAP27 BEX1 KIF17 ANK2 TXN GTPBP2 PHACTR1 SIT1 CD79A PRR29 CITED4 ZNF483 RGS7 NLN CXCR3 ZFYVE26 PDPN SLC2A1 LONRF1 AKAP13 HS3ST1 ADAMTS14 LZTS3 SAMD9 BEX3 TMPRSS3 LNX1 CAPN6 AASDHPPT KCNK17 ZIC5 ALDH1A1 S100A13 NEUROD1 UBE2J1 MESD IFT122 SPTBN4 MDK GPR37L1 APCDD1 INKA2 MAPRE3 KCNH6 KCNN4 SLC66A3 E2F8 OPN3 PIK3CD RGS12 MAML2 TRAM1 TGFB1 CDK5R1 SUN1 LDB3 TNNT1 IRX6 CDA HIP1R NSG1 ARIH1 BLNK TSHZ3 SLAMF8 KANK2 NUPR1 CLIP3 MYH3 DEF6 EFHC2 PTGS2 SLC6A12 TTC39B NLRP1 EBI3 CYTH4 CRTAM PNMA8B MYOT ITGA3 UBIAD1 ATP6V1G2 MANBA PIGN VSIG4 SPN RNF130 PKN3 MACC1 HAO2 ACTA1 TRPV2 HSPA2 CD1A IRS2 SIDT1 CADPS2 FGD2 ACVR2B RAB14 MAPT ZNF700 ABCB4 KLK12 PSAT1 CASP10 MTUS2 CCR6 ATG4C PTAR1 SELL WWTR1 MICB CD53 IGLL5 FBLN1 SLC38A9 XRCC2 SLC30A9 TARS3 GPX2 MTURN AHNAK PON1 TMC8 SLC4A3 ENTHD1 CCDC80 SLC2A6 MYL12A CSF2RB MRAS IL3RA CNN3 DDX39A SLAMF1 TCN2 WDR41 AXL DSE PTPN7 PRR36 CDYL CCR8 TLR8 CNR2 FAM163A LPXN CD38 FCMR PCED1B RAB8B SLC32A1 NEURL1 ITGA6 NFE2L2 DES TSTD3P CCND3 P3H2 CDC42BPA SMPD3 CD37 PPP1R3F NCKAP1L LRG1 LRRC8C TUBB4B TNC MATK MZB1 NR2F2 SLIT3 TCIRG1 CSRNP1 PTPDC1 FKBP7 HIGD1B GDPD5 CBFA2T3 ADPRHL1 STK17B ZNF813 TM6SF1 FABP3 UGT3A2 TMEM132E SIAE PSD4 NAAA PODXL2 CCDC3 GRN POU4F3 PALLD ERICH5 PIK3CG PRRG4 DAG1 TNFRSF13C RASD2 HIC1 CACNA2D2 LRRC25 FXYD5 S100A14 ARC NDRG4 MUC15 BCL2A1 ZNF418 FOXO6 PRSS23 CAV1 CFP RIN3 FAM53A CXADR VAV1 SARM1 ATP10A DUSP2 CDH24 SIPA1 EZH1 YBX3 ZNF580 CCDC71L SLC43A3 TCEAL7 CENPE ERCC6L HCST SLC35F6 CAMK4 SPCS3 CHRM4 TLE1 SELENOM HLA-DQA1 SP140 BTN2A2 MNDA SIGLEC10 FCHSD1 SLC60A2 ARL3 SOX2 CNIH2 UBFD1 GPR65 CNTN4 RUNDC3A CLEC5A ITGAL TNFSF10 DAB2IP RAB3A SOX9 DOCK2 RSAD2 POFUT2 GRAMD1B DIAPH1 SLAMF6 WASL KRT86 SLC12A4 SVIL EPHA2 ZFHX4 SCIMP TPP1 DENND2A FAM227B SPINK2 MSN SLC24A4 PLEK2 ZNF821 DYRK1A AP1S2 SLC4A8 YPEL4 CTSZ D2HGDH SNRNP25 BST1 OXLD1 PRDM8 MAPK8IP1 DENND1B PLXNB1 YPEL2 LY75 IL10RB KNTC1 SLC25A19 ETNK1 ARHGAP12 CLDN5 ELMO1 LIMA1 MARCKS MYO1F CDCA3 ARHGAP9 HABP4 GPR183 FFAR4 ADA SRGAP1 PCP4L1 NFIB HPGDS PPP1R15A DUSP14 CAPG MEST TMT1A PDLIM4 GIMAP1 SPAG16 KIF18B SIGLEC12 SPOCK1 ESYT1 HCAR2 LOC102724250 LAMC2 NME8 ARHGAP45 TMPRSS13 SEMA7A LPCAT2 ZFP90 PITHD1 CCDC8 CARD6 CSH2 ELAVL4 HEY1 HOMER2 PHLDA1 FOXB1 PHOSPHO1 PRRG3 LLGL1 KLHL6 STX11 NSUN6 STXBP1 WRNIP1 ZNF19 GPC1 SPACA9 HES5 CXCL2 GOLM1 STX12 ZFYVE28 WAS TMOD1 ZNF37A PXYLP1 IMPA2 DAPP1 TRIM5 ATP11A CSK SEZ6L DMPK CSTPP1 UNC93B1 GIMAP7 HCAR3 AKNA PRKCB CYFIP2 GASK1B HMG20B SDC4 EMB SPIC MORN2 ZNF280D COX10 IFI30 CPPED1 SEMA6B FATE1 HSH2D MCUB RASSF2 IL9R MYL6B PAQR3 PADI4 MVK ASIP HMOX1 CCDC163 LIPG ODAD2 FCER1G ATP1B1 RTN1 KLHL35 CIITA CD99 FAIM ORC1 ACTA2 BMF TPPP3 EPB41L4A GNG12 DPEP2 CASQ2 WDR86 TMEM178A EDNRA LRRN2 KCNE5 MAL2 FOLR2 PDLIM1 PARD6G LRP10 TSGA10 PACSIN1 TUBA1A CD4 FMOD SPI1 PLAC8 CYP1B1 KIZ ARRB1 FAIM2 ARPC1B CD36 KIAA1671 LCOR DUSP5 FBXO2 GPBAR1 MEIS1 AFAP1L2 PDLIM3 CCDC7 ADAM11 LDOC1 PRKCQ C11orf16 SNX10 FKBP9 SAMHD1 PRDM2 SUCNR1 CCNA1 NRCAM CCL13 LIMK1 TAF1A TRPM2 TRAF3IP3 BLCAP CAP2 WDR76 FST TSC22D4 ADGRL2 KANK3 CEP128 LAMP3 GARNL3 SLC25A34 ZFYVE9 ZNF496 MS4A4A PSMB11 BNIP3 MPPED2 NOD1 CATSPERG TMEM121 SLC5A3 ANKRD44 TPST2 CD69 RAB31 UPK3A GPR171 FUCA1 KCNH3 CYP7B1 NOP2 RHEX SIPA1L1 VDR NHLH1 DSP PALD1 DMRT2 THBD TCF12 SPATC1 KIF13A HTR3A CDADC1 CSH1 UGCG JMY PSMC6 KSR2 WNK3 TBL1X RASGRP3 TCL1A CYP2U1 SLC6A8 LILRA5 CTSS CEP164 EPHX2 NUDT11 LBH LDB2 PKDCC CTSC ZFP37 FANK1 LOXL3 CHD7 ZBTB20 ZNG1B SLC15A4 SLFN12 GEN1 IGFLR1 CST7 LRRC26 CARMIL2 RAD1 ZNF799 DCK ADA2 PIK3AP1 CCDC85C GAL CTXN1 NT5C3B KCNJ15 ATP6V0E2 SAMD9L PAM PTPN6 MIA3 LRRC14B UNC13D NLRC4 SNX7 CCR5 SERPINB9 CGAS MAST2 TENM4 CYRIB ASGR1 CD79B H2AC25 PLIN2 ANKDD1A HS3ST3B1 ZFAT RGS14 ESRP1 GPR174 DLG2 CD300LB LIMD2 MS4A6A CTNS GPX7 CSF2RA CGREF1 HLA-DRA LZTS1 MYO18B CD55 C1QTNF4 RFLNB ALOX15 HID1 DTX1 ATP2B2 CPVL TCAF2 CORO7 RTL8A GMIP RUNX2 ANKLE1 SMURF2 SIGLEC1 ZNF273 DAB2 RRP8 TNFSF13 ZMYND10 TTI2 SLA2 BTLA LAMB3 RHBDL1 SQSTM1 RGL4 NXPH3 CXCL3 TNNC2 GPAT2 ST8SIA4 SCARB1 GRK3 CYTIP ACRBP TMEM176B MYBPC2 VIM TMEM132A SMIM5 LILRB2 ZDHHC12 RIPK4 CRYZ LYZ TNFRSF21 OPRL1 FUT7 CLEC12A FCRLA PTGR3 HSPA4L TNFSF8 PRRX1 LTB CD58 MIMS2 TP53I13 COTL1 PFN2 TIMD4 KCNN3 MARK1 TIFAB FLVCR2 BLOC1S3 CFAP184 ARRDC5 MARCHF1 PLP2 RTL10 PSMB5 MEGF11 ZXDC HLA-DRB1 IQGAP1 PTPRF PTPN3 XKR8 RBP5 DBH DNASE1L3 KIF7 AFF3 SORBS2 MAP2 ALG1 BLVRA PSPH ETNK2 ENO3 OXCT1 BRI3BP GPR84 OTOF DDR1 CXorf65 RAD9A LMBR1 ADCY7 GRB7 SPATS2L R3HDM2 DEPDC7 FPR3 OSM MERTK FOSL2 TBATA QPCTL SHCBP1 CCDC152 HK1 ARL11 PDE4D BAMBI LRRC10B CRMP1 PIGQ RTN4RL2 PPFIA1 MYH8 TACC3 GPR132 RAB42 CHRNA1 KRT13 CYB5R1 UBXN11 SOWAHC CD33 IVL ENAH TCOF1 PLB1 TENM2 CEP70 CLEC4E SPAG6 JUNB MXI1

Column: pone.0218858.s018.xlsx-CD141vsCD19-Table_S4_5_List_of_significantly_FDR_0_05_differentially_expressed_genes_log_FC_1_between_CD141_positive_logFC_and_CD19_cells_negative_logFC
Genes (555): ARC CHRND CCR4 C1orf21 SULF2 CD7 CRISPLD1 IGLL5 FBXO16 POU2AF1 EYA4 NKD2 CTTNBP2 JAML CYYR1 TAFA5 MYBPC1 RGS16 PXDN S100A6 FCER2 AOAH GRAMD2A LEF1 CTH TACSTD2 CCDC141 ANXA5 FCRL1 ADARB1 GJC1 BCAS4 EEF1A2 CD6 DNTT BCL2L14 ZBED3 ADORA2B BMP6 LZTS3 SERPINB6 GNAI1 SPOCK2 ESPNL GDF11 CSH1 MYO3B CLIC2 NTNG1 KCND3 CYP4B1 RHOC PLCXD2 PYCARD TESPA1 RAB32 LDLRAD3 NAAA SLC6A12 GFI1 PLXDC1 TRNP1 PTCH1 TXN GPR65 TPM2 PON2 STMN3 DOCK9 KIF19 TMOD1 CYB5R3 ACTC1 CPXM2 CPA3 TNS1 SERTAD4 E2F2 SNCG TSC22D3 TYRO3 RBFOX3 SIGLEC10 PRRX1 XKRX S1PR3 AMIGO1 PTPN7 ALDH5A1 FRZB ALOX15 LGALS1 GMPR MARCHF10 IL24 RHEX ADAD2 CSF2RA MAPK8IP1 SPON1 CLEC7A SDK1 GPR31 MAP3K21 TDRD10 ORMDL3 MGST3 CFI CCR8 TBC1D8 LGALS3 MAGED1 BMP7 PAK3 DNMBP ALDH3B2 CHI3L2 LY9 PTMS TSHZ3 CD96 FKBP1B PTPN14 DPYSL2 CPNE5 IGFBP7 CD79B FAM78B ARID5B ID4 CD82 SHISA4 LAMB3 FCER1G MYO1F RAB7B BCL7A CFAP263 RGS10 DIPK2A NT5E LCK LARGE1 CD63 STEAP4 DUSP8 SLC22A17 TBKBP1 STAG3 GZMA CDKL1 SNED1 APOBEC3A GLIPR1 ADGRG6 DNMT3A FBXO27 DSE SLC2A5 HCK ZAP70 ZNF516 KISS1R DZANK1 FFAR4 NCKAP5 ACP3 GPR141 C1orf162 MEF2C CLEC9A PKIB ZNF827 RNF144A CLEC18A IL2RB FCRL2 SEMA4D CECR2 MYL1 FMNL2 B4GALNT1 IDO1 SMCO4 LRATD2 CD1A GCSAM PLAAT3 CARD10 EMID1 GPC3 C11orf96 PDE4DIP ASAH2B KCNJ15 PHGDH NAV1 MS4A14 CST3 MPEG1 TNFSF14 ETNK2 KRT79 PYROXD2 PTPRE SKAP1 KCNA5 SCARF1 HAVCR2 SPATS2L CD22 CLIC3 CD3E LILRA4 RFPL4A FZD5 BAIAP3 WHRN FCRL4 MICAL3 WLS APOL6 EPHB6 CTNND2 SLAMF6 ANXA2 EBF1 ZNF507 CR2 ANKRD6 CD19 UPK3A APOBR CMTM4 ERICH5 C1orf54 SERPINF2 RGCC KCNK12 PLAC8 CHDH NINL UGT8 ZNF366 TCF3 HLA-DPB1 MAPK10 SELPLG IKZF3 UNC5A APOD SSTR2 GNAO1 CXCL16 TBXA2R MSRB1 TRIB2 MACROD2 ATG3 CACNA1H FOXO3B RNH1 CXCR3 CD93 CADM1 MOK SLAMF8 RET LMNA NCR3 TMEM200A PPM1J CKM ETV4 DDX60 CYB5R2 FZD3 RASGRP1 AQP3 GARNL3 SUSD2 PLEKHB2 DEFA4 KIAA1549L SLC23A1 LBH KCNK15 CD3G VMO1 ATP9A CD27 GLCCI1 IKZF2 TSPAN15 TFDP2 PHLDB2 SLAMF1 IRS2 CELSR1 ADAMTS6 CCL19 S100B P4HA2 ZDBF2 LST1 CORO2A PZP HSD11B2 IGFBP5 MYOG SLC29A4 FGL2 CXCR5 COL18A1 CDK6 COL19A1 BCL11B ARK2C TSPAN5 FNDC5 UBE2QL1 PRCP AMER2 SMKR1 EGLN3 CST7 CASS4 CTSG COXFA4L3 MEGF6 SPI1 QPCT SV2A L1CAM CLEC2D WDR62 CD79A CYP2S1 SH3RF2 GPR174 ZYX GATA3 ZNF556 ID2 CEBPD NIPAL1 PRSS27 TUFT1 GCGR CDH23 CLNK PKIA EXPH5 SHD FHIP1A TNIP3 TUBB6 DMRT2 CEACAM3 MNDA TRIM36 AHNAK SNX3 XCR1 SH2D1A PNMA1 LGALS2 GSN ADGRG1 DPY19L2 FAM131B ADAMTS10 VAC14 IL17RB CLEC1A NAGA RAPGEF5 TMEM67 CPPED1 TRAT1 ABLIM1 MFAP4 CTSE ACTA1 C14orf132 PIK3IP1 RBM38 PLEKHA6 ALDH2 GPR161 SERPINB9 PBX4 IL12RB1 FAM107B FCRLA HLA-DPA1 THEMIS NOTCH3 TNFRSF13C SHTN1 NET1 CALN1 RNASE6 IRF8 SMOC1 SBK1 TCF7 TMEM273 VAMP8 NDST3 KCNK3 RBPJ FCRL6 DYSF GPAT3 TIFAB NRG4 NAGK EPB41L4B ITM2A VPREB3 MYCL FOXP3 UGT2B17 MOCOS ATP6V0A1 STX3 FNIP2 C10orf105 LIMCH1 THBD EHD3 CD247 CCDC136 CSTB NR5A1 TJP2 TOX3 HRK P2RY6 PRKCH ARHGEF10 NDRG2 PKHD1L1 CAMK2D FCRL5 AIF1 WDFY4 TNFSF4 DENND3 IL9R SLC4A3 FAAH2 CLEC4C CERCAM PCSK5 TGFBI KCTD14 GRN TPMT CPVL RAI14 TM4SF1 ZNF385A SNAP25 PVR TMPRSS6 S100A11 CD226 GPR176 MCMDC2 ADGRL2 TMC8 KCNK6 CD3D DNASE1L3 TTLL7 OTULINL NCALD SERPINF1 SEZ6L CDH4 CLSTN2 LYZ KIRREL3 RASSF6 RIMS4 SLC24A4 FLT3 COL26A1 CLIP3 KCNN4 SAMHD1 CD1E TIPE3 ANPEP CD24 FEZ1 SLC7A3 COL24A1 P2RY14 SMARCA1 KCNK10 FRMD6 ADISSP SH3BP4 TC2N IL12B KIF16B LIMS2 SH3BGRL2 STARD13 KANK2 PRUNE2 SHISA8 SLC4A4 TYMS FCMR FCER1A PHLDA2 KLK12 BATF3 S100A10 ENPP1 IGLL1 MS4A1 GZMB TNNC1 CAMK4 SLC16A14 ACTN1 KLF2 KCNK1 LIMA1 CCDC7 JAM2 MATN2 IQCE SOX5 TNFRSF13B PPT1 MEGF11 RHOH CMYA5 CCND1 PKP2 SIT1 CSRP1 PITPNM2 TP63 PCDHGA12 ETS1 RGS18 FES CPNE3

Column: pone.0218858.s018.xlsx-CD141vsCD19-Unnamed_2
Genes (554): FRMD6 CLEC1A TTLL7 FHIP1A MARCHF10 SPI1 MFAP4 MYBPC1 CFI SH3BP4 SMARCA1 FCRL4 SHISA4 CHI3L2 LGALS3 CD24 SH3BGRL2 PYROXD2 PKHD1L1 LY9 MCMDC2 GLCCI1 CD226 LRATD2 NCR3 FOXP3 UGT2B17 TNIP3 C11orf96 APOBR LGALS2 CARD10 CTSG TPM2 TSPAN5 LARGE1 MEGF11 CDH23 DNMBP STMN3 CYYR1 RNH1 MATN2 CALN1 CCL19 SHISA8 COXFA4L3 CLEC7A FLT3 FCER1G CD19 ZNF507 ZYX UBE2QL1 KIAA1549L CLEC2D SOX5 APOD NTNG1 C1orf162 MYO3B STX3 JAM2 CAMK4 MACROD2 CASS4 SLC6A12 ADARB1 HLA-DPB1 BCL2L14 FAM78B CD3G PTPRE VMO1 SLC23A1 FZD5 C1orf54 SAMHD1 ARK2C PON2 CERCAM ANKRD6 SLC22A17 KCNJ15 SLAMF6 SDK1 RFPL4A SNX3 XCR1 TMEM67 FCMR CYP2S1 ENPP1 IL17RB CMYA5 GRAMD2A CPNE3 TRNP1 CD22 ETS1 IDO1 TDRD10 KCNK12 ADORA2B TNNC1 ZNF385A PCSK5 LCK PDE4DIP ADAMTS10 IL12B KCNK3 SERPINB6 CMTM4 RBFOX3 SIGLEC10 CLIC2 CACNA1H PLAAT3 UNC5A LILRA4 CORO2A ADAD2 NAGK KCND3 RHEX ID4 SLC24A4 TRIM36 S100A11 SEMA4D IL9R CEBPD TPMT SNAP25 P2RY14 ADGRG6 CTSE ETNK2 S1PR3 FBXO27 HLA-DPA1 CDH4 PTPN7 TJP2 EMID1 FGL2 KCNK6 SLC2A5 IL12RB1 FMNL2 SMOC1 POU2AF1 DZANK1 LYZ MS4A1 AIF1 FCER2 PRUNE2 CTH STAG3 LZTS3 KISS1R ANXA2 PPT1 RGS10 DEFA4 RASSF6 IRS2 ABLIM1 FBXO16 C10orf105 TBC1D8 TMEM273 MAPK8IP1 ACP3 GPR174 TAFA5 KLK12 CST3 AMIGO1 PLCXD2 MOCOS STEAP4 MS4A14 RBPJ NDRG2 CD63 EPB41L4B SLC16A14 IKZF2 TM4SF1 TACSTD2 AQP3 TXN FNIP2 FKBP1B IL2RB TSHZ3 FRZB EPHB6 CYP4B1 CYB5R3 ZNF827 CKM CSF2RA GATA3 NDST3 DOCK9 FCRL5 FCRLA LBH TIPE3 SNED1 TNFRSF13C CLEC9A RIMS4 FAAH2 ADISSP GPC3 GARNL3 CST7 GPR141 TRIB2 SMKR1 SLC4A3 TNFSF4 EHD3 S100B CD3D IGFBP5 SPOCK2 IGLL1 GPR65 PLXDC1 GSN RAPGEF5 CDKL1 FZD3 RASGRP1 ACTA1 CXCL16 LIMS2 DUSP8 STARD13 NOTCH3 GCGR GPR31 P4HA2 SHTN1 ALDH3B2 PTMS CTNND2 ADGRL2 HAVCR2 KLF2 NR5A1 TESPA1 JAML GPR176 COL26A1 EYA4 CDK6 CPNE5 HRK ATG3 CCR8 PIK3IP1 AHNAK FNDC5 PBX4 TMEM200A PCDHGA12 ALDH2 SLAMF8 GJC1 QPCT TNFRSF13B SLC7A3 NCKAP5 NAGA ZBED3 TP63 ZDBF2 MAPK10 ARHGEF10 PLEKHB2 FCER1A HSD11B2 BCL7A PLEKHA6 KCNK1 CD3E IGFBP7 CD1E RAB7B GNAO1 PHLDB2 DNASE1L3 MOK C1orf21 PTPN14 DPYSL2 VPREB3 BMP6 IRF8 RGS16 THBD TFDP2 PXDN EBF1 NKD2 SLAMF1 HCK ANPEP KIRREL3 SKAP1 TGFBI WDR62 MYL1 COL24A1 GLIPR1 CLIP3 CLNK SERPINF1 TSC22D3 PKP2 CLSTN2 KCNN4 CCDC7 ZNF556 MICAL3 TRAT1 ZNF366 VAC14 MGST3 MYO1F PRRX1 BCL11B LIMCH1 PKIA ANXA5 KIF16B CD1A CRISPLD1 SIT1 GFI1 SUSD2 AMER2 CSTB SELPLG NAAA TCF3 IKZF3 FFAR4 ADAMTS6 SPON1 TBKBP1 KIF19 ATP6V0A1 CPXM2 KCNA5 LST1 BCAS4 PTCH1 APOBEC3A L1CAM CD7 RNASE6 SHD PLAC8 PITPNM2 ITM2A RHOH FCRL6 GPAT3 RNF144A KANK2 DIPK2A APOL6 CCDC136 E2F2 DDX60 CXCR5 ALDH5A1 CXCR3 SERTAD4 CFAP263 ESPNL MYOG BMP7 COL19A1 ADGRG1 S100A6 EXPH5 BATF3 SLC29A4 TARP LAMB3 RGCC CSH1 MAP3K21 CAMK2D TC2N LEF1 CCR4 CR2 TIFAB VAMP8 PAK3 TMC8 TYMS CHDH FCRL2 CPPED1 TBXA2R TCF7 PHGDH CLEC4C ACTN1 WHRN CD96 GRN PRKCH GMPR GZMB LIMA1 TNFSF14 MPEG1 ERICH5 DMRT2 PRCP DSE PPM1J RHOC SMCO4 ALOX15 GZMA SH3RF2 SULF2 IL24 KCTD14 B4GALNT1 CTTNBP2 NINL ARC CD247 CECR2 SLC4A4 CCND1 ORMDL3 ETV4 TOX3 KRT79 DNMT3A DNTT FAM107B CEACAM3 SSTR2 MSRB1 CD6 RGS18 MYCL MAGED1 NAV1 CD27 SH2D1A NCALD P2RY6 ARID5B LMNA SERPINB9 SERPINF2 FCRL1 RAB32 FAM131B EEF1A2 CLEC18A NET1 SNCG TYRO3 CPVL PNMA1 PKIB TUBB6 BAIAP3 RBM38 ZAP70 MEF2C SPATS2L C14orf132 CYB5R2 COL18A1 XKRX THEMIS CD82 DPY19L2 ID2 CPA3 IGLL5 RET SEZ6L MEGF6 TMPRSS6 MNDA EGLN3 LGALS1 AOAH UPK3A NT5E TUFT1 WLS PZP SCARF1 TMOD1 SV2A CADM1 ACTC1 KCNK15 GNAI1 NIPAL1 DENND3 FEZ1 DYSF CCDC141 GCSAM CLIC3 GPR161 ASAH2B PHLDA2 CELSR1 RAI14 UGT8 PRSS27 FES LDLRAD3 GDF11 TNS1 S100A10 IQCE TSPAN15 CD93 OTULINL NRG4 KCNK10 ZNF516 SBK1 PYCARD CHRND ATP9A PVR CD79A CD79B CSRP1

Column: pone.0218858.s020.docx-0-HLA_pathway_gene_with_significantly_higher_gene_expression_in_cell_type_1
Caption: antigen presentation pathway that were significantly DE among the APC pairs are reported in **S6 Table**  DE (log2 fold change > 1 and FDR < 0.05) HLA pathway genes between the thymic APCs.(DOCX)  Click here for additional data file
Genes (16): B2M CD74 TAP1 TAP2 IFI30 PSMB5 PSMB8 HLA-DMB CTSS CTSB HLA-DOB HLA-DOA HLA-DMA PDIA3 ERAP2 LGMN

Column: pone.0218858.s022.xlsx-Tissue_enriched_autoantigen_gen-Unnamed_1
Caption: materials and methods. All the APCs expressed tissue enriched genes overlapping with autoantigen genes (**S8 Table**)  Expression levels (FPKM) of tissue-enriched genes (retrieved from the Human Protein Atlas) that overlap with human autoantigen genes (retrieved from the Immune Epitope database) in the individual thymic APCs.(XLSX)  Click here for additional data file
Genes (117): DCT MYLK2 PRKAR1B KRT6C SOX8 SPNS3 YBX2 KRT1 TG HSPA1L COIL CLASP2 KRT13 SNAP25 FGG GNAO1 H1-10 FCGR2B MLANA DSG3 ENO3 PLP1 NRXN2 AKR1B1 BRAP KRT2 PTPRN NUP155 PRG4 ENO2 PRSS21 OMG RDH11 NPR3 HBB GPM6B CNP ORM1 NCAPD3 AHSG CHRNG KCNQ3 ALDOA TF INA TUBB3 ELANE IGF2 RHCE CYP11A1 KRT10 NEFL NRXN1 RFPL2 TH H3C2 MAG ACTA1 FLG PRTN3 ICAM5 H1-3 GRIN2A MBP CP CYP21A2 H1-4 CSTB CNTN2 APOD MPO PDE8B CHRNE RBP4 SOX11 LRG1 COL17A1 C9 ITGAD MAP1B APOH PADI4 CYP17A1 CHGA NPC2 KIF2C SERPINA1 PYGM DCLK1 SDS DSG1 RNASE3 H2AC16 TUBB2A NEFH HP TSHR LAMP3 FGB ERVW-1 GAD1 HBD HBA1 ANXA1 CKM VTN ABCA2 H3C4 PMEL A1BG MAST1 CASR C5 ALDOC CHRND TRIM9 KRT14
